Source: Rummagene, which extracts columns of genes from supplementary tables. Genes are given as human symbols even where the study used another organism, and not in the table's order.

Genes (11): APP CD36 GP2 GP5 GP6 GP9 GTPBP1 NANOGP8 SCN10A SCN11A SCN8A
Column: 1475-2875-13-17.nxml--ID
Caption: PCTs. Employment and practice details of GPs and practice nurses are shown in Table **1**  Sex, ethnicity, practice details and number of years employed in role for GPs and practice nursesGP1GP2GP3GP4GP5GP6GP7GP8GP9GP10PN1PN2PN3PN4PN5PN6PN7PN8PN9PN10

Paper: PMC3896699
